Source: Rummagene, which extracts columns of genes from supplementary tables. Genes are given as human symbols even where the study used another organism, and not in the table's order.

Genes (2288): AAK1, AARSD1, ABCB1, ABCB10, ABCB11, ABCB4, ABCG4, ABHD15, ABHD17C, ABLIM1, ABLIM2, ABTB2, ACKR3, ACSBG1, ACSM3, ACTC1, ACTL8, ACVR1C, ACYP1, ADAM18, ADAMTS1, ADAMTS19, ADAMTS3, ADAMTS5, ADAMTS9, ADAP1, ADCK2, ADCY1, ADCY5, ADCY8, ADCYAP1, ADCYAP1R1, ADD2, ADGRB1, ADGRF5, ADGRG4, ADM, ADM2, ADPRHL1, ADRA1B, ADRA1D, ADRA2B, ADRB1, AFAP1L2, AGAP4, AGAP9, AGBL1, AGMO, AIRIM, AKAP12, AKAP3, AKAP5, AKAP6, AKAP8L, AKAP9, AKIRIN2, AKR1C2, AKR1C8, ALDH3A1, ALK, ALOX5, ALPK3, AMTN, AMZ1, ANGPT2, ANGPTL4, ANK2, ANKEF1, ANKFN1, ANKH, ANKHD1, ANKK1, ANKLE1, ANKLE2, ANKRD12, ANKRD23, ANKRD6, ANKRD9, ANLN, ANO5, ANTXR2, AP3B2, APAF1, APBA1, APLNR, ARC, AREG, ARFGEF3, ARG2, ARHGAP11A, ARHGAP11B, ARHGAP12, ARHGAP15, ARHGAP20, ARHGAP24, ARHGAP25, ARHGAP29, ARHGAP40, ARHGDIG, ARHGEF19, ARHGEF28, ARHGEF35, ARHGEF39, ARHGEF6, ARID1A, ARID2, ARID4B, ARK2C, ARL14, ARL6IP1, ARMC12, ARNT2, ARPP21, ARRB1, ARRDC3, ARSI, ARSJ, ARTN, ASB13, ASB2, ASCL5, ASH1L, ASIC2, ASPM, ASPRV1, ASTL, ASXL1, ASXL2, ASXL3, ATF2, ATF5, ATF7, ATF7IP, ATL2, ATOH7, ATOH8, ATP10A, ATP1A2, ATP1B1, ATP2A3, ATP2B3, ATP6V0A4, ATP8A2, ATP8B3, ATP9A, ATXN2, AURKA, AURKB, AVIL, AVPI1, AXDND1, B3GAT1, B3GNT5, B3GNT7, B4GALNT4, BACH1, BACH2, BAG3, BAHCC1, BANP, BAZ2B, BBS1, BCL3, BCL6B, BCLAF1P2, BCLAF3, BCO2, BCR, BDKRB2, BDP1, BEGAIN, BEND3, BEND5, BFSP1, BHLHA15, BHLHE41, BICRA, BIK, BIRC3, BIRC6, BIRC7, BLTP3A, BMAL2, BMP4, BMP8A, BMS1, BNC1, BNIPL, BORA, BPTF, BRD4, BRD8, BRINP1, BRINP2, BRSK2, BTG4, BTN2A1, BTN2A2, BUB1, BUB1B, C11orf71, C11orf86, C11orf91, C11orf96, C12orf42, C13orf46, C14orf132, C15orf62, C1QTNF2, C1orf116, C1orf198, C1orf53, C2orf66, C2orf69, C2orf72, C3orf70, C3orf80, C4BPB, C5, C6orf132, CA2, CABP7, CACNA1B, CACNB4, CACNG6, CACNG7, CADPS2, CALCB, CALN1, CAMK2A, CAMK2B, CAPN14, CARD10, CARD18, CARD8, CARD9, CARF, CARMIL1, CARNS1, CATSPER3, CAVIN2, CBARP, CBFA2T2, CBLB, CBLL1, CBLN2, CBLN4, CC2D2A, CCAR1, CCDC102B, CCDC122, CCDC134, CCDC15, CCDC150, CCDC160, CCDC163, CCDC17, CCDC198, CCDC57, CCDC66, CCDC77, CCDC78, CCDC81, CCDC85A, CCDC85C, CCDC97, CCKBR, CCL2, CCL20, CCL3, CCL3L3, CCL4, CCL7, CCM2L, CCN1, CCN4, CCNA2, CCNB1, CCNB2, CCNE1, CCNE2, CCNF, CCR7, CCRL2, CCSAP, CD14, CD177, CD200, CD200R1, CD207, CD247, CD28, CD74, CD83, CD93, CDADC1, CDC20, CDC25B, CDC25C, CDC42EP5, CDCA2, CDCA3, CDCA8, CDCP1, CDH1, CDH19, CDK5R2, CDK8, CDKN1B, CDKN3, CDNF, CDS1, CDT1, CEACAM20, CEBPA, CEBPB, CEBPD, CECR2, CELF3, CELF4, CEMIP, CENPA, CENPC, CENPE, CENPF, CENPI, CENPL, CEP135, CEP164, CEP192, CEP350, CEP55, CEP70, CES1, CES4A, CFAP263, CFAP300, CFAP44, CFAP45, CFAP74, CFAP77, CGNL1, CHAC1, CHADL, CHAT, CHD2, CHDH, CHKB, CHORDC1, CHRFAM7A, CHRM3, CHRM4, CHRM5, CHRNA1, CHRNA10, CHST1, CHSY3, CILP, CIMIP2C, CIT, CITED2, CKAP2, CKAP2L, CKAP5, CKS2, CLCN6, CLDN1, CLDN17, CLDN23, CLDN3, CLDN9, CLEC2B, CLEC4F, CLMP, CLN3, CLPSL2, CLVS2, CMKLR1, CMKLR2, CMPK2, CMTR2, CMYA5, CNFN, CNN1, CNNM2, CNOT1, CNOT2, CNOT4, CNTN4, CNTRL, COBL, COIL, COL11A2, COL26A1, COL27A1, COL7A1, COLEC10, COLGALT2, COLQ, CORO2A, COX19, CPO, CPT1B, CPT2, CRACD, CRACDL, CRB1, CRB2, CREB5, CREBBP, CREG2, CRISPLD2, CROCC, CRTC2, CRYL1, CSDC2, CSF1, CSF2, CSF2RB, CSF3, CSMD3, CSPG5, CSPP1, CSRP3, CST5, CSTF1, CT83, CTCF, CTF1, CTH, CTR9, CTSK, CTSS, CTTNBP2, CUL3, CUZD1, CWC22, CWF19L2, CX3CL1, CXCL12, CXCL3, CXCL5, CXCL8, CXCL9, CXXC5, CYB5A, CYBA, CYBB, CYLD, CYP24A1, CYP2D6, CYP2U1, CYP39A1, CYP4F11, CYP4F12, CYP4F22, CYP4F3, CYP4V2, CYSRT1, CYTH2, CYTH4, DAGLB, DAPP1, DBF4, DBF4B, DBX1, DBX2, DCAF4L1, DCDC2, DCDC2B, DCDC2C, DCHS1, DCLK2, DCLK3, DCLRE1C, DCP1B, DCT, DDIT4, DDR1, DDR2, DDX10, DDX39B, DEMA1, DENND1A, DENND1B, DENND2A, DEPDC1, DEPDC7, DEPP1, DGKD, DGKK, DHPS, DIP2B, DIP2C, DIS3L2, DKK1, DLGAP3, DLGAP5, DLL1, DMBT1, DMD, DMGDH, DMP1, DMPK, DMRT3, DNAAF3, DNAH12, DNAH3, DNAJB1, DNAJB4, DNAJB5, DNAJB6, DNAJC2, DNAJC6, DNASE1, DNER, DNMT3A, DNMT3B, DOC2B, DOCK10, DOCK2, DOK2, DOK5, DOK6, DOK7, DPF3, DPYSL5, DRC3, DRD1, DRD5, DRP2, DSC2, DSCAML1, DTX2, DTX4, DUSP1, DUSP10, DUSP15, DUSP2, DUSP5, DYNC2H1, DYNLT4, E2F1, EAF2, EBF1, EBF2, EBF3, EBF4, EBLN2, ECM2, ECT2, EDA2R, EDN2, EFCAB12, EFCC1, EFNA2, EFNA5, EFNB2, EGFL8, EGFR, EGLN2, EGLN3, EGR2, EGR3, EGR4, EHBP1, EID3, EIF4E3, EIF4G3, ELAVL2, ELFN1, ELL2, ELMOD3, ELOVL7, EME2, EMX1, EN1, ENHO, ENO4, ENPP4, ENPP5, ENTREP2, EPB41L4A, EPC2, EPHA10, EPN2, EPPK1, ERCC6L, EREG, ERFE, ERRFI1, ESM1, ESPL1, ESRRB, ETV6, ETV7, EVI2A, EVI5, EVI5L, EXOC3L2, EXPH5, EYA1, EYA2, EYA3, EYS, F13A1, F3, FAAH, FAM110A, FAM110B, FAM110D, FAM111B, FAM117A, FAM124A, FAM131B, FAM133A, FAM149A, FAM169A, FAM178B, FAM181B, FAM184B, FAM193A, FAM20C, FAM237B, FAM241A, FAM24B, FAM47E, FAM86B1, FAM86B2, FAM8A1, FAM90A1, FANCM, FAP, FASLG, FAT3, FAXC, FBXL16, FBXL7, FBXO32, FBXO36, FBXO4, FBXO43, FCRL4, FERMT3, FEV, FGD2, FGD5, FGF1, FGF12, FGF2, FGF20, FGF21, FGF4, FGF9, FHIT, FIBIN, FIGN, FIGNL2, FILIP1, FKBP11, FKBP9, FLG, FLRT1, FLRT3, FLT4, FMNL2, FMO4, FNBP4, FNDC5, FNIP1, FOSB, FOXA1, FOXC1, FOXD1, FOXJ3, FOXO1, FOXO3B, FOXO6, FRAT1, FRMD1, FRMD8, FRMPD4, FSCN2, FSIP2, FST, FUBP1, FUT1, FXR1, FZD1, FZD2, FZD8, G2E3, GAB3, GABRG1, GABRQ, GAD2, GADL1, GAL3ST2, GALNT12, GALNT8, GAREM1, GAREM2, GARIN5A, GAS1, GAS2L3, GASK1A, GATA2, GATM, GBGT1, GBP1, GBP5, GCH1, GCNT2, GCNT4, GDF7, GDNF, GDPD2, GDPD3, GEMIN8, GFAP, GFI1, GFRA1, GFY, GIGYF2, GIN1, GIPR, GJA4, GJB3, GJB4, GJC3, GJD4, GK, GLB1L2, GLIPR1L1, GLIS3, GLRB, GLT1D1, GLYATL1, GLYATL2, GMEB1, GNAT2, GNAZ, GNB3, GNG2, GNRH1, GOLGA4, GOLGA6A, GOLGA6B, GOLGA6D, GOLGA6L10, GOLGA6L4, GOLGA6L9, GOLGA8H, GOLGA8O, GOLGB1, GOLPH3L, GOLT1A, GP6, GPATCH4, GPR137C, GPR143, GPR146, GPR153, GPR161, GPR183, GPR19, GPR27, GPR32, GPR35, GPR37, GPR68, GPR75, GPRC5B, GPRC5C, GPRIN3, GPSM2, GPT2, GRAMD2B, GRB10, GREM2, GRIA4, GRID2, GRID2IP, GRIK1, GRIK5, GRIN2A, GRIN2C, GRK4, GRK5, GRM8, GRPR, GSC, GSX2, GTF2E2, GTPBP2, GTSE1, GUCY1A2, GUCY1B1, GULP1, GXYLT2, GZMB, H2AC21, H2BC14, H2BC4, H2BC8, H3C6, H4C4, H4C5, HADH, HAND2, HAS1, HBEGF, HCAR3, HCFC2, HDAC10, HDAC4, HDAC5, HDAC9, HELZ, HEPACAM, HEPHL1, HERC3, HERPUD1, HES6, HES7, HEY1, HFM1, HGSNAT, HHIPL1, HIVEP3, HJURP, HLA-DRA, HMGCR, HMMR, HMX3, HOOK1, HORMAD1, HOXA2, HOXA3, HOXA7, HOXB13, HOXB5, HOXB6, HOXD1, HOXD8, HOXD9, HS3ST4, HS3ST5, HS6ST3, HSD17B13, HSD17B8, HSPA1A, HSPA1B, HSPA8, HSPB3, HSPB7, HSPB8, HTR2A, HUNK, HUS1B, HYLS1, ICA1, ID1, ID2, ID3, ID4, IDO1, IER2, IER3, IFFO2, IFI16, IFI44L, IFIT1, IFIT2, IFIT3, IFITM10, IFNG, IFNGR2, IGF2BP2, IGF2BP3, IGFL4, IHO1, IKZF1, IL11, IL13RA2, IL15RA, IL17RB, IL1A, IL1B, IL1RAP, IL1RN, IL20RA, IL20RB, IL21R, IL23A, IL24, IL4, IL4I1, IL4R, IL6, IL6R, ILDR2, IMPA2, IMPG2, INCENP, INHBE, INKA1, INPP5D, INSC, INSR, INSYN2A, INTU, IP6K2, IQGAP2, IRAK2, IRAK4, IRF1, IRF2BPL, IRF5, IRF9, IRX2, IRX4, ISLR2, ISOC1, ITFG2, ITGA11, ITK, ITPRIP, IVL, IZUMO1, IZUMO1R, JAG2, JAKMIP2, JCAD, JDP2, JMJD1C, JMJD6, JMJD7, JMJD7-PLA2G4B, JPH1, JUNB, JUND, KANK3, KANK4, KANTR, KASH5, KAT2B, KATNA1, KBTBD11, KCNA1, KCNA2, KCNA3, KCNA5, KCNAB1, KCNB2, KCNC1, KCNC3, KCNC4, KCND3, KCNE3, KCNE4, KCNF1, KCNG3, KCNH1, KCNH2, KCNH7, KCNIP1, KCNJ11, KCNJ12, KCNJ14, KCNJ5, KCNJ8, KCNK10, KCNK13, KCNK2, KCNK3, KCNMB4, KCNQ4, KCNQ5, KCNT2, KCNV1, KCTD8, KDM3A, KDM3B, KDM4A, KDM5B, KDM7A, KDM8, KHDC4, KIAA0040, KIAA0513, KIAA0586, KIAA1549L, KIAA1614, KIAA1755, KIF11, KIF14, KIF15, KIF18A, KIF18B, KIF20A, KIF20B, KIF23, KIF26A, KIF2C, KIF4A, KIF5A, KIFC1, KITLG, KL, KLF10, KLF12, KLF15, KLF17, KLF5, KLHDC1, KLHDC10, KLHDC7B, KLHDC8A, KLHL10, KLHL26, KLHL30, KLHL33, KLHL41, KLHL42, KLK10, KLRC2, KLRD1, KMT2A, KMT2C, KMT2D, KMT2E, KNDC1, KNL1, KNSTRN, KPNA2, KPNA7, KRABD2, KRCC1, KRI1, KRT16, KRT33A, KRT33B, KRT34, KRT5, KRT6A, KRTAP13-2, KRTAP20-4, KRTAP4-12, KRTAP4-9, KRTCAP2, LAD1, LAMB1, LARGE1, LARS2, LAT, LBH, LCMT2, LCORL, LCT, LDB1, LDB2, LDB3, LDLR, LEF1, LEO1, LFNG, LGALS9C, LGI2, LGSN, LHFPL5, LHX5, LIF, LIME1, LIMS2, LIN7A, LIN9, LINGO1, LIPG, LLGL2, LMBRD2, LMCD1, LMNB1, LMO7, LMTK1, LMX1B, LOC102723713, LONRF1, LONRF2, LORICRIN, LOXHD1, LPAR6, LPL, LPXN, LRIG1, LRP11, LRRC1, LRRC10B, LRRC37A2, LRRC37B, LRRC4, LRRC63, LRRC69, LRRC7, LRRC71, LRRC73, LRRC75A, LRRC8B, LRRC8C, LRRIQ3, LRRK2, LRRN4CL, LRRTM1, LSAMP, LTB, LTBR, LUC7L, LURAP1L, LVRN, LY6G6C, LYG1, LYSMD4, LZTR1, MAB21L1, MAB21L4, MAEL, MAF, MAFA, MAFF, MAGEE1, MAGEL2, MAK, MAML2, MAN1A1, MAN1C1, MAP2K3, MAP3K14, MAP3K5, MAP3K7CL, MAP6D1, MAPK13, MAPK15, MAPK4, MAPKBP1, MARCHF1, MARCHF10, MARCHF11, MARCHF4, MARCHF7, MARCHF9, MARCO, MARK1, MBD6, MBLAC2, MC4R, MC5R, MDGA1, MDM2, ME1, MED12L, MED13, MED13L, MED15, MED21, MED22, MEF2C, MEGF6, MEIS1, MEIS2, MESP1, METRNL, METTL16, METTL25, METTL4, MEX3A, MFNG, MFSD2B, MFSD6, MGAT3, MGAT4A, MGAT4C, MIIP, MIMS2, MINAR1, MIP, MIS18BP1, MKI67, MKNK1, MLKL, MLLT10, MLYCD, MMD2, MMP25, MN1, MNT, MOCOS, MPO, MPPED2, MRAP2, MRFAP1L2, MRO, MROH6, MS4A6A, MSH5, MSI1, MSS51, MTARC1, MTCL1, MTCL2, MTERF2, MTERF4, MTG1, MTHFD2, MTURN, MUC15, MUC19, MUSTN1, MVK, MYB, MYC, MYCT1, MYEOV, MYLK2, MYO10, MYO15A, MYO1G, MYO3A, MYOD1, MYOM1, MYOZ1, MYPN, MYT1, MYZAP, MZF1, N4BP3, NAALADL2, NAB1, NACAD, NAP1L5, NAPRT, NBPF10, NBPF14, NBPF19, NBPF26, NCAPG, NCKAP5, NCOA6, NDC80, NDE1, NDP, NDST2, NDUFB8, NECAB1, NEDD4L, NEDD9, NEIL3, NEK2, NEMF, NEU4, NEURL1, NEURL1B, NEXMIF, NFAT5, NFATC1, NFKB1, NFKB2, NFKBIA, NFKBIE, NGF, NHLH1, NHLRC1, NHLRC4, NHSL2, NID2, NINJ1, NIPAL4, NIPBL, NKTR, NKX2-2, NKX2-8, NKX3-1, NKX6-1, NLGN1, NLRC3, NLRP10, NLRP11, NMRK1, NOD2, NOL12, NOL4, NOP2, NOS2, NOTCH2, NOTCH2NLA, NOTCH3, NOTUM, NOVA2, NPAS1, NPAS4, NPFFR1, NPIPB11, NPIPB4, NPIPB5, NPPB, NPPC, NR0B1, NR2C2, NR3C2, NR4A1, NR4A2, NR4A3, NR5A1, NR6A1, NRDE2, NRF1, NRN1, NRP2, NRSN1, NRTN, NSD1, NSRP1, NT5DC4, NT5M, NUAK2, NUDT4B, NUF2, NUFIP2, NUP35, NUPR1, NWD1, NXF3, NXPE2, NXPH2, OAS3, OBSCN, OCA2, ODR4, OLR1, ONECUT3, OPRD1, OR14K1, OR1J4, OR51B4, OR51B5, OR51E2, OR56A3, OR6C70, OSGIN2, OTOP1, OTUD3, OTX1, OVOL2, OXGR1, P2RX1, P2RY1, P2RY2, P2RY8, PABPC3, PABPC4L, PADI1, PALM, PAN3, PANK1, PAQR5, PAQR8, PARD6B, PARP4, PARP8, PARS2, PAX1, PAX8, PAX9, PCDH1, PCDH19, PCDH7, PCDHA12, PCDHA7, PCDHGA11, PCDHGA5, PCDHGA6, PCDHGB6, PCF11, PCK2, PCLAF, PCNT, PCSK1, PDCD1, PDCL2, PDE10A, PDE1B, PDE5A, PDE6C, PDE9A, PDGFB, PDGFRA, PDGFRB, PDIA2, PDK4, PDLIM1, PDLIM4, PDS5B, PDXP, PDZD2, PDZD4, PDZRN3, PECAM1, PELI2, PET117, PEX11A, PEX39, PEX5L, PFN4, PGAP4, PGBD5, PGM5, PHACTR1, PHF11, PHF2, PHKG1, PHLDA2, PI15, PIAS1, PIERCE2, PIF1, PIGV, PIGZ, PIK3CD, PIK3CG, PIK3IP1, PIK3R3, PILRB, PIMREG, PIWIL2, PKNOX2, PKP4, PLA2G4B, PLB1, PLCB4, PLCH1, PLCL2, PLCXD3, PLCZ1, PLEK, PLEKHA2, PLEKHA5, PLEKHG4B, PLEKHM3, PLEKHN1, PLIN4, PLK1, PLK4, PLPP3, PLPP6, PLPP7, PLPPR4, PLS1, PLXDC2, PLXNA2, PNISR, PNMA2, PNPLA5, PNPLA7, POC5, POLH, POLR3B, POSTN, POTEC, POTED, POTEG, POTEH, POU2AF1, POU2AF3, POU2F2, PPARD, PPARG, PPFIA2, PPFIA3, PPIG, PPIL6, PPM1E, PPM1H, PPP1R12A, PPP1R12B, PPP1R16B, PPP1R1A, PPP1R26, PPP1R3C, PPP1R3D, PPP1R3F, PPP1R9A, PPP2R2A, PPP2R2B, PPP2R5D, PPP4R3A, PRAME, PRB1, PRC1, PRCD, PRDM10, PRDM6, PRH1, PRIMA1, PRKAA2, PRKCD, PRKG2, PROCA1, PROKR2, PRORP, PRP4K, PRPF3, PRPF38B, PRR35, PRRC2C, PRRT4, PRRX1, PRSS27, PRSS35, PRSS53, PRSS8, PRTG, PRUNE2, PSAT1, PSD2, PSD4, PSMA2, PSPH, PSRC1, PSTK, PTF1A, PTGER2, PTGER3, PTGIS, PTGS2, PTHLH, PTP4A1, PTP4A3, PTPMT1, PTPN14, PTPRB, PTPRD, PTPRE, PTPRR, PTTG1, PTX3, PVALB, PWWP3B, PYGO1, QRICH2, QSER1, QTGAL, RAB11FIP4, RAB36, RAB38, RAB39B, RAB40B, RAB44, RAB6B, RAB7B, RAB9B, RABGAP1, RABGGTB, RACGAP1, RAD21L1, RAD52, RADX, RAET1L, RAPGEF5, RAPGEFL1, RARB, RASA4, RASD2, RASEF, RASGRP1, RASGRP3, RASIP1, RASL12, RASSF1, RASSF5, RBBP8, RBM11, RBM14, RBM14-RBM4, RBM15, RBM25, RBM26, RBM33, RBM44, RBM6, RBPJ, RBSN, RCAN1, RCSD1, RDH10, RDH16, REC8, REEP1, REEP4, RELB, RESF1, RET, RETREG1, RFX7, RFX8, RGCC, RGMA, RGS17, RGS2, RGS20, RGS4, RGS7BP, RHBDL3, RHOB, RHOH, RHOJ, RICTOR, RIMBP3, RIMBP3B, RIMBP3C, RIMS1, RIPOR2, RIPPLY2, RMI2, RNASE1, RNASE7, RNF125, RNF144B, RNF169, RNF170, RNF224, RNF26, RNPC3, ROPN1B, RORB, RORC, ROS1, RPH3A, RPL36A, RPP21, RPP25, RPS10, RPS6KC1, RPTOR, RRAD, RRAGD, RSBN1, RSF1, RSRC2, RSRP1, RTEL1, RTL9, RTN4R, RTN4RL1, RUBCNL, RUMY1, RUMY2, RUMY3, RUMY4, RUNDC3B, RUNX3, RWDD2A, RYR3, S100A3, S100A4, S100A5, S1PR1, S1PR2, S1PR3, S1PR4, SAA2, SACK1A, SACK1B, SACK1D, SALL4, SAMD10, SAMD11, SAMD13, SAMD5, SANBR, SAPCD1, SAPCD2, SATB1, SATL1, SBF2, SBK1, SBK2, SBK3, SBSPON, SCAF11, SCD5, SCLT1, SCN1A, SCN3A, SCN4A, SCN8A, SCX, SDC2, SDC4, SDR16C5, SEC31B, SEMA3C, SEMA6B, SEMA6D, SEMA7A, SENP7, SEPTIN3, SEPTIN5, SERF1B, SERPINB2, SERPIND1, SERPINE1, SERTM1, SESTD1, SFMBT2, SFRP4, SFT2D3, SGCA, SGO1, SGO2, SGPP2, SGSM1, SH2B2, SH2B3, SH2D1B, SH2D2A, SH2D4A, SH2D4B, SH3BGRL2, SH3GL2, SH3TC1, SHANK2, SHC4, SHE, SHF, SHISA2, SHISA3, SHISA6, SHISA7, SHISA9, SHISAL1, SHLD2, SHOC1, SHROOM4, SIGLEC1, SIGLEC15, SIK1, SIRAL2, SIRPB2, SIRT4, SIT1, SIX2, SKA3, SKOR1, SLA, SLAIN1, SLC12A3, SLC16A12, SLC16A14, SLC16A4, SLC16A6, SLC16A9, SLC17A5, SLC18A2, SLC18A3, SLC1A1, SLC1A4, SLC1A6, SLC20A1, SLC20A2, SLC22A23, SLC24A4, SLC25A18, SLC25A34, SLC25A45, SLC27A2, SLC27A3, SLC2A10, SLC2A12, SLC2A4, SLC2A9, SLC30A2, SLC32A1, SLC37A1, SLC37A2, SLC3A1, SLC41A2, SLC43A2, SLC45A1, SLC46A3, SLC47A1, SLC48A1, SLC4A8, SLC52A3, SLC5A7, SLC60A1, SLC60A2, SLC66A3, SLC6A11, SLC6A12, SLC6A17, SLC6A2, SLC6A5, SLC7A11, SLC7A6OS, SLC8A1, SLC9A2, SLC9B2, SLCO4C1, SLCO5A1, SLITRK1, SLITRK4, SLITRK6, SLPI, SMAD3, SMAD6, SMAD9, SMC4, SMCO4, SMG1, SMIM10L2A, SMIM10L2B, SMIM38, SMKR1, SMO, SMTN, SNAI3, SNAP25, SNAP91, SNCA, SNCAIP, SNED1, SNN, SNRNP48, SNTB1, SNX10, SNX32, SORBS2, SORCS2, SOST, SOX11, SOX13, SOX2, SOX8, SP110, SP8, SPACA6, SPAG1, SPAG5, SPAG8, SPANXN1, SPANXN4, SPANXN5, SPARCL1, SPATA2L, SPATA6L, SPDL1, SPEM2, SPHK1, SPHKAP, SPICE1, SPMIP9, SPNS1, SPNS2, SPOCD1, SPON2, SPRR2D, SPSB4, SPTBN5, SPTSSA, SPX, SQLE, SRD5A2, SRD5A3, SRGAP2, SRGAP3, SRPK2, SRRM1, SRRM2, SRSF1, SRSF12, SRSF4, SRXN1, SS18, SSBP2, SSH2, SSTR2, SSTR3, ST3GAL5, ST8SIA2, STAC2, STAG3, STARD8, STC1, STEAP4, STIL, STK17B, STK31, STK33, STK38L, STKLD1, STMND1, STON1, STOX1, STX11, STX1B, STYXL2, SUGP2, SULF2, SULT1B1, SUMO4, SUN2, SUOX, SUPT20H, SUSD2, SVEP1, SYBU, SYNC, SYNDIG1, SYNE1, SYNE3, SYNJ2, SYNPO2L, SYT1, SYT10, SYT12, SYT16, SYT4, TACC3, TAF1A, TAF3, TAF5, TAF7, TAFA5, TAGLN3, TAL1, TANC2, TAS2R10, TBC1D10C, TBK1, TBR1, TBX1, TBX20, TBX3, TBX6, TCAF2, TCEAL7, TCEANC2, TCERG1, TCF19, TCF21, TCF7, TCIM, TCP10L, TDRD3, TEKTIP1, TENT4B, TESK2, TESMIN, TET1, TET2, TEX12, TEX13B, TEX13C, TFAP2A, TFEB, TFEC, TG, TGIF1, TGM4, THADA, THAP3, THBD, THEM6, THG1L, THOC2, THPO, THRB, THUMPD2, TIAM1, TICRR, TIFA, TIMP4, TIPE1, TIPE3, TJP3, TLCD3A, TLCD4, TLR1, TLR10, TLR7, TM4SF1, TM4SF18, TM6SF1, TMEFF1, TMEM121, TMEM121B, TMEM132B, TMEM132E, TMEM138, TMEM144, TMEM151A, TMEM154, TMEM160, TMEM169, TMEM179, TMEM190, TMEM200A, TMEM200C, TMEM212, TMEM215, TMEM217, TMEM236, TMEM238, TMEM243, TMEM271, TMEM38A, TMEM40, TMEM42, TMEM47, TMEM52B, TMEM71, TMEM74B, TMEM86A, TMEM88, TMEM98, TMPRSS2, TMT1B, TMTC1, TMTC4, TNFAIP3, TNFAIP6, TNFAIP8, TNFRSF10C, TNFRSF12A, TNFRSF1B, TNFRSF25, TNFRSF9, TNFSF13B, TNFSF14, TNFSF15, TNKS, TNNI1, TNNI3, TNPO2, TNRC6B, TNS3, TNS4, TOP2A, TP53AIP1, TP53I13, TP73, TPBGL, TPO, TPTE, TPX2, TRAF1, TRAM1L1, TRAM2, TRERF1, TRIB1, TRIM15, TRIM36, TRIM47, TRIM59, TRIM69, TRIM72, TRMT10A, TRMU, TROAP, TRPC6, TRPM3, TSLP, TSPAN15, TSTD3P, TTC17, TTC23L, TTC28, TTC39A, TTC6, TTC9, TTC9C, TTK, TTLL6, TTPA, TUBD1, TUFT1, TULP4, TWIST2, TXNDC2, TXNIP, TXNRD1, TYW1, TYW1B, TZMP1, U2AF1L4, UBALD2, UBE2C, UBN2, UBP1, UBR5, UBR7, UCN2, UFSP1, ULK2, UNC5B, UNC5C, UNC5D, UNCX, UNG, USH1G, USP18, USP2, USP24, USP47, USP49, USP51, USP54, UTP20, VANGL1, VASN, VCAM1, VCAN, VEPH1, VIP, VIPR1, VMAC, VPS37D, VSTM2A, VSTM2B, VSTM4, VWA2, VWA5B2, VWC2, VXN, WDFY1, WDR17, WDR27, WDR76, WEE1, WIPF3, WNK3, WNK4, WNT1, WNT10A, WNT11, WNT2B, WNT3A, WNT4, WNT5B, WNT6, WNT7A, WNT7B, WNT9A, WSB1, WSCD1, WTIP, XAGE5, XIRP1, XK, XKR5, XKR7, XKRX, XPO1, YJEFN3, YOD1, YPEL1, YY1AP1, ZAP70, ZBED6, ZBTB11, ZBTB14, ZBTB40, ZBTB46, ZBTB7C, ZC3H11A, ZC3H12A, ZC3H13, ZC3HAV1, ZCCHC8, ZDHHC15, ZDHHC22, ZDHHC23, ZEB2, ZFAND3, ZFAT, ZFHX2, ZFHX3, ZFP37, ZFPM2, ZG16B, ZGLP1, ZIM2, ZKSCAN5, ZKSCAN8, ZMAT3, ZMYM1, ZNF106, ZNF107, ZNF112, ZNF121, ZNF136, ZNF138, ZNF157, ZNF165, ZNF174, ZNF184, ZNF202, ZNF207, ZNF227, ZNF233, ZNF234, ZNF235, ZNF256, ZNF260, ZNF285, ZNF320, ZNF329, ZNF333, ZNF341, ZNF365, ZNF367, ZNF382, ZNF383, ZNF385C, ZNF395, ZNF396, ZNF407, ZNF420, ZNF425, ZNF440, ZNF449, ZNF469, ZNF480, ZNF519, ZNF536, ZNF549, ZNF559, ZNF568, ZNF571, ZNF575, ZNF578, ZNF585A, ZNF586, ZNF587, ZNF589, ZNF593OS, ZNF605, ZNF615, ZNF618, ZNF620, ZNF649, ZNF652, ZNF654, ZNF671, ZNF672, ZNF680, ZNF684, ZNF69, ZNF692, ZNF695, ZNF699, ZNF711, ZNF721, ZNF727, ZNF75D, ZNF776, ZNF790, ZNF814, ZNF84, ZNF841, ZNF843, ZNF850, ZNF852, ZNF853, ZNF888, ZNFX1, ZPLD1, ZRANB1, ZRANB3, ZRSR2, ZSCAN16, ZSCAN20, ZSCAN23, ZSCAN26, ZSCAN9, ZSWIM1, ZSWIM3, ZSWIM4, ZUP1
Column: elife-55102-supp3.xlsx-S_vs_G2-ensemble_id

Genes (139): AASDHPPT, ACAP2, ADD3, ADM, ALCAM, ALPK2, ANKRD46, ANTXR1, APOBEC3B, ARID3B, ARL8B, ASAP2, ATP11C, ATP8B2, BCAR3, BCOR, BHLHE40, BTBD3, BTBD7, CALHM3, CCN1, CCN2, CCND1, CD9, CDCP1, CENPQ, CKAP2, CKAP2L, COMMD2, COQ2, CXCL8, CYP26B1, DCUN1D1, DDIAS, DEPDC1B, DNAJB6, DPY19L4, DR1, DYRK2, EMP1, ERRFI1, F2R, F2RL1, FAABTP, GADD45B, GLI2, GNG10, GPC4, GPRC5A, HES1, HIF1A, HIF1AN, HOXA10, IRF2BP2, ITGA2, ITGB5, JAZF1, KATNAL1, KBTBD2, KLF11, KPNA4, KRT80, KRT81, KRT86, LARP6, LEPROTL1, LHX2, LIMS1, LRRC58, LYPLA1, MANEA, MAP3K20, MED10, MOB4, MRPL35, MSX1, MYADM, MYO5B, NAMPT, NCEH1, NETO2, NFIX, NPTN, NT5E, PBX3, PCLAF, PDGFB, PDLIM3, PIM1, PLA2G3, PLAUR, PLEKHA1, PMP22, POLR1F, POLR3G, PREPL, RAB11FIP2, RAB15, RAB23, RAB31, RAC2, RBM47, RBMS1, RBP1, RNF213, RUNX1, SCML1, SCML2, SERPINB9, SH2B3, SIX4, SLC2A3, SMPDL3A, SPRYD7, STX11, SUMO3, SUSD2, SYPL1, TACC1, TAGLN, TAGLN2, TCEA1, TGFBR2, THBS1, TIPE1, TJP1, TMEM14A, TOR1B, TRAK2, TRIAP1, UBE2N, UHRF1, UQCR10, VIM, VRK1, WASL, YAP1, YOD1, YRDC
Column: elife-55102-supp6.xlsx-149_common-149_overlapping_genes_those_showed_more_than_2_fold_reduction_in_expression_between_36_and_72_hrs_of_KD_out_of_the_top_500
Caption: expression was altered in both early (36 hr) and late time (72 hr) points (**Supplementary file 6**)  Deregulated genes in SUNO1 KD cells compared to control cells detected by Microarray analyses

Genes (231): ACACA, AGAP3, AGK, AHNAK, ALYREF, ANXA2, AP2M1, ARGLU1, ATAD3A, ATP5F1A, ATP5F1B, ATP5F1C, C1QBP, C1orf35, CAAP1, CAVIN1, CCDC47, CCDC59, CHERP, CKAP4, DDX17, DDX21, DDX24, DDX3X, DDX47, DDX5, DDX52, DDX56, DHX15, DHX9, DIMT1, DKC1, DMD, DNAJA3, DPM1, EEF1A1, EFTUD2, EIF2S1, EIF2S2, EIF2S3, EIF4A3, EIF5B, EMD, ENY2, ERAL1, FAU, FBL, FIBP, FRG1, FTSJ3, GAPDH, GNL3, GTPBP4, GULP1, H1-0, H4C1, HNRNPA0, HNRNPA1, HNRNPA2B1, HNRNPC, HNRNPF, HNRNPH1, HNRNPH3, HNRNPK, HNRNPM, HNRNPU, HSD17B12, HSPA8, HSPB1, ILF2, ILF3, IMP4, ISY1, KPNA2, KRR1, KTN1, LMNA, LRAT, LRRC59, LUC7L2, LUC7L3, LYAR, MACROH2A1, MACROH2A2, MATR3, MCCC2, MED19, MRPL10, MRPL14, MRPS12, MUC16, MYO1C, NCOA5, NGDN, NHP2, NIFK, NOC4L, NONO, NOP53, NOP56, NOP58, NPM1, NUDT21, NUSAP1, OSBPL8, PABPC1, PCBP1, PCCB, PGAM5, POTEE, PRKRA, PRPF19, PRPF38A, PRPF40A, PTPMT1, PUF60, RACK1, RBFA, RBM17, RBM25, RBM39, RCN2, RNF2, RNH1, RNPS1, RPL10, RPL10A, RPL12, RPL13, RPL14, RPL17, RPL18, RPL18A, RPL22, RPL22L1, RPL23, RPL23A, RPL24, RPL26, RPL27A, RPL28, RPL29, RPL3, RPL30, RPL31, RPL34, RPL35, RPL36A, RPL37A, RPL38, RPL4, RPL6, RPL7, RPL7A, RPL8, RPLP0, RPLP2, RPS10, RPS11, RPS13, RPS14, RPS15A, RPS16, RPS18, RPS23, RPS24, RPS25, RPS26, RPS27, RPS3, RPS3A, RPS4X, RPS5, RPS6, RPS7, RPS8, RPS9, RRP1, RRP12, SAP30BP, SF3B3, SFPQ, SGPL1, SINHCAF, SLC25A1, SLC25A3, SLC25A5, SLC25A6, SLX9, SMN1, SNRNP40, SNRNP70, SNRPA, SNRPA1, SNRPB2, SNRPD1, SNRPD2, SNRPD3, SPOUT1, SRP9, SRRM1, SRRM2, SRSF1, SRSF10, SRSF2, SRSF3, SRSF5, SRSF6, SRSF7, SRSF9, SSR1, SSRP1, STAU1, TBL2, TEX10, TJP1, TMA16, TMCO1, TMEM33, TMOD3, TRA2A, TRA2B, TRMT10C, TUBB, TUBB4B, U2AF2, U2SURP, UTP15, VANGL1, WNT16, YBX1
Column: elife-55102-supp7.xlsx-Biotin-SUNO1-Gene_Symbol
Caption: control. We identified several proteins that were enriched in the SUNO1 RNA pull down (**Supplementary file 7**)  SUNO1-binding proteins detected by RNA affinity Pulldown followed by Mass Spectrometry

Genes (143): ACACA, ALB, AP4E1, ARGLU1, ATP5F1A, ATP5F1C, C1orf35, CAVIN1, CCDC59, CHERP, CKAP4, COIL, DBT, DCAF13, DDX18, DDX21, DDX24, DDX41, DDX47, DDX52, DDX54, DDX56, DHX15, DHX9, DIMT1, DKC1, DPM1, EEF1A1, EFTUD2, EIF2S2, EIF2S3, EIF4A3, FAU, FRG1, GNL3, GTPBP4, H4C1, HNRNPC, HNRNPH1, HNRNPK, HNRNPU, HSPA8, ILF2, JAZF1, KPNA2, LRRC59, LUC7L3, LYAR, MACROH2A1, MCCC2, MYO1B, MYO1C, NAT10, NGDN, NOC4L, NOP53, NOP56, NOP58, OSBPL8, PFKP, PHB2, PPIG, PRKRA, PRPF19, PRPF4, PRPF40A, PUF60, RBM25, RBM39, RCN2, RNH1, RPL10, RPL13, RPL17, RPL19, RPL22, RPL22L1, RPL23, RPL23A, RPL24, RPL26, RPL27A, RPL29, RPL31, RPL35, RPL36A, RPL36AL, RPL37A, RPL38, RPL4, RPL7A, RPL8, RPLP0, RPS11, RPS14, RPS16, RPS2, RPS23, RPS24, RPS26, RPS3A, RPS4X, RPS5, RPS6, RPS7, RPS8, RPS9, RRP1, SF3A3, SF3B1, SF3B4, SGPL1, SLC25A1, SLC25A6, SLX9, SNRNP200, SNRPD1, SPOUT1, SRRM2, SRSF1, SRSF10, SRSF2, SRSF3, SRSF5, SRSF6, SRSF7, SRSF9, SSRP1, TEX10, TJP1, TMA16, TRA2A, TRA2B, TSKS, TUBA1B, TUBB, TUBB4A, TUBB4B, U2AF2, U2SURP, VANGL1, WNT16, YBX1
Column: elife-55102-supp7.xlsx-Biotin-YFP-Gene_Symbol

Paper: PMC7591261 (part 2 of 3)
